Paper: PMC10757962
Gene lists read by software from the paper's tables and supplementary files (Rummagene). Names were converted to human gene symbols, whatever the organism studied; row order is not kept.

Column: fmicb-14-1257819.nxml--Gene_name
Genes (8): IL10, CTLA4, IL17A, IL22, IL13, CD40, IL18, IL6
